Paper: PMC9368703
Gene lists read by software from the paper's tables and supplementary files (Rummagene). Names were converted to human gene symbols, whatever the organism studied; row order is not kept.

Column: ijms-23-08332.nxml--Primer
Genes (7): AQP11, AQP3, TJP1, AQP1, AQP7, HCAR2, AQP9
